Paper: PMC11133253
Source: Rummagene, which extracts columns of genes from supplementary tables. Genes are given as human symbols even where the study used another organism, and not in the table's order.

Column: 12672_2024_1058_MOESM2_ESM.docx-0-Gene
Genes (6): CAT, RAF1, ACTG1, CXCL1, GRP, PGLYRP2

Column: 12672_2024_1058_MOESM2_ESM.docx-2-Gene_symbol
Genes (19): GCG, MET, CCL23, LGR5, PPBP, GUCA2A, HSP90AB1, MMP12, CXCL3, SST, ULBP2, GDF15, INSL5, ANGPTL1, CHP2, SPP1, CCL19, FABP4, CST4
